Paper: PMC12769668 (part 2 of 5)
Gene lists read by software from the paper's tables and supplementary files (Rummagene). Names were converted to human gene symbols, whatever the organism studied; row order is not kept.

Column: 41467_2025_66625_MOESM4_ESM.xlsx-Fig_1E_DEGs_SIE3h-Supplementary_data_for_Figure_1_Genes_significantly_regulated_at_3h_following_sprint-interval_exercise_SIE
Genes (1285): AAAS, AADAT, AAK1, ABCA7, ABCA9, ABCC10, ABHD2, ABHD4, ABI3, ABL1, ABLIM3, ABRA, ACER3, ACIN1, ACTN4, ACVR2A, ACVR2B, ACVRL1, ADAM15, ADAM8, ADAMTS1, ADAMTS12, ADAMTS9, ADM, ADNP2, ADRA2C, ADRB2, AFAP1, AFF1, AFF4, AGO1, AGO2, AHSA1, AIF1L, AKAP10, AKIRIN1, AKIRIN2, ALDH8A1, ALG11, ALG2, ALKBH4, ALPK3, ALPL, ALX3, AMD1, AMDHD2, AMOTL2, ANGPTL2, ANGPTL4, ANKFY1, ANKRA2, ANKRD1, ANKRD29, ANKRD34A, ANKRD37, ANKS6, ANO2, ANXA3, APBB2, APBB3, APH1B, APOBEC3G, APOL1, APOL4, APPL2, AQP3, ARF4, ARFGAP3, ARHGAP17, ARHGAP19, ARHGAP23, ARHGAP24, ARHGAP25, ARHGAP27, ARHGAP28, ARHGAP31, ARID2, ARID5B, ARMC7, ARPP19, ARRDC3, ARX, ASAH1, ASB5, ASPRV1, ATAD2B, ATCAY, ATF3, ATF6B, ATF7IP, ATG4C, ATOH8, ATOSA, ATP1A1, ATP1B3, ATP6V1C1, ATXN7L1, AUTS2, AVIL, AVPI1, AVPR2, AXIN2, AZIN1, B3GNT5, B4GALT1, BACH1, BAG3, BAIAP2, BAZ1A, BBS4, BCAR1, BCAR3, BCL2L11, BCL3, BCORL1, BCR, BHLHE40, BICRA, BICRAL, BMF, BMP5, BMPR2, BOLL, BRAF, BRD3, BTN3A1, BTN3A2, C11orf96, C15orf40, C19orf12, C1QTNF3, C1QTNF9, C1orf198, C1orf35, C2CD4C, C2orf69, C5AR1, C6orf141, C8G, C9orf85, CACYBP, CAD, CALCRL, CALHM2, CALHM5, CAPN7, CAPS, CARF, CASKIN2, CASP8AP2, CAVIN1, CBARP, CCDC117, CCDC191, CCDC68, CCDC88C, CCDC9B, CCL2, CCN1, CCN2, CCNC, CCNL1, CCRL2, CCSAP, CD300LG, CD34, CD55, CD58, CD83, CD9, CDC23, CDC37L1, CDC42BPB, CDC42EP1, CDCA4, CDIP1, CDK12, CDK17, CDK19, CDK4, CDKN1A, CDR2, CDR2L, CDYL2, CEACAM1, CEBPD, CEMIP2, CEP41, CES3, CETN3, CHAC1, CHD1, CHD6, CHD7, CHKA, CHKB, CHMP1B, CHORDC1, CHST15, CHST3, CHSY1, CIART, CIC, CISH, CITED2, CLCN6, CLDN12, CLDND1, CLEC2D, CLTC, CMKLR1, CMTM3, CNN3, CNOT3, CNOT9, CNTRL, COA7, COPS7B, CORO1C, COX19, CPAMD8, CPEB4, CRACR2B, CREB1, CREM, CRISPLD2, CRK, CRY1, CSF1, CSRNP1, CSRNP2, CSRP1, CTBP2, CTDSP2, CX3CL1, CYB561, CYP2U1, CYTH1, DACH1, DBF4, DBN1, DCAF7, DCBLD1, DCP1B, DCP2, DDX24, DDX3Y, DDX5, DEDD2, DENND2C, DENND3, DGKD, DHX15, DHX58, DIXDC1, DLGAP4, DLL1, DLL4, DNAAF2, DNAJA1, DNAJA4, DNAJB1, DNAJB4, DNAJB6, DNAJC3, DNAJC5, DNAJC8, DNAL4, DNHD1, DOC2B, DOK7, DOLPP1, DORIP1, DOT1L, DTX1, DUSP14, DUSP16, DUSP2, DUSP5, DUSP7, DUSP8, DYRK1A, DYRK3, E2F3, EAF1, EBF1, ECE1, EDNRB, EEIG1, EEIG2, EFNB1, EFNB2, EFS, EGLN1, EGR1, EGR3, EHBP1, EHMT2, EIF2AK3, EIF4A3, EIF4E, EIF4G2, EIF5, ELF4, ELFN1, ELK3, ELL, ELL2, ELMOD2, ELOVL5, EML6, EMP1, ENAH, ENG, ENPEP, EPAS1, EPHB4, ERCC4, ERFE, ERMAP, ERMARD, ERRFI1, ESAM, ESR1, ESYT2, ETAA1, ETS1, ETS2, ETV1, EVA1C, EXD2, EZH2, FAF2, FAM107A, FAM110B, FAM111A, FAM117A, FAM124A, FAM131A, FAM13C, FAM193A, FAM193B, FAM43A, FAXDC2, FBXL14, FBXL19, FBXL20, FBXO34, FCGR3B, FCN3, FES, FGF2, FGFR1, FGR, FIGN, FJX1, FKBP4, FKBP5, FLCN, FLI1, FLNB, FLNC, FLT1, FMO2, FNBP1L, FNIP2, FOS, FOSB, FOSL2, FOXN2, FOXO1, FPR1, FRAT1, FRK, FRS3, FSTL3, FTL, FURIN, FZD4, FZD5, G3BP2, GAB1, GABARAPL1, GADD45A, GADD45B, GALNT15, GARRE1, GASK1B, GCH1, GDNF, GEM, GEN1, GFPT2, GHDC, GJD3, GLA, GLCCI1, GLIS2, GLT8D1, GLUL, GNA13, GNAI2, GNG11, GNPDA1, GNRH1, GOLGA1, GOLPH3, GOLPH3L, GPANK1, GPAT3, GPAT4, GPER1, GPHRB, GPR137C, GPR153, GPR179, GPR4, GPSM1, GRK5, GTPBP1, GZF1, H3-3B, H6PD, HAPLN3, HAS3, HAUS6, HBEGF, HDAC1, HDAC9, HEATR6, HECTD2, HECW2, HELZ2, HES4, HEY1, HEY2, HEYL, HIF3A, HIVEP1, HK2, HMCN1, HMGCLL1, HMGXB3, HMOX1, HNRNPU, HPCAL1, HPS6, HS3ST5, HSD17B7, HSP90AA1, HSP90AB1, HSPA12B, HSPA1A, HSPA1B, HSPA1L, HSPA4, HSPA4L, HSPA8, HSPB1, HSPD1, HSPE1, HSPH1, HYAL2, HYLS1, ICA1, ICAM1, ICOSLG, IDI1, IER2, IER3, IER5, IFITM2, IFITM3, IFRD1, IGIP, IGSF3, IL15RA, IL16, IL27RA, IL3RA, IL4R, IL6R, ING4, INHBE, INKA1, INPP5E, INSIG1, INTS6, IQCC, IRF1, IRF2BP2, IRF2BPL, IRS2, ISM1, ITFG2, ITGA5, ITGAX, ITPKB, ITPR3, ITPRIP, JAG1, JAG2, JCAD, JMJD1C, JMJD6, JMY, JOSD1, JUNB, KATNAL2, KBTBD8, KCNA5, KCNIP2, KCNJ11, KCNQ4, KCTD15, KCTD18, KDM2A, KDM4A, KDM8, KIAA1191, KIF13B, KIF17, KIT, KLF10, KLF11, KLF3, KLF4, KLF5, KLF6, KLF8, KLHDC1, KLHL15, KLHL21, KLHL24, KLHL25, KLHL3, KLHL40, KMT5C, KPNA2, KPNA6, KRABD3, KRCC1, KY, LAMA3, LAMA5, LAMP1, LARP1, LARP4, LAS1L, LATS2, LBX1, LCN10, LDLR, LEMD2, LHX6, LIMS1, LIMS2, LIPT2, LITAF, LLGL2, LNX1, LOC728392, LONRF3, LOXL2, LPCAT4, LRIG2, LRRC17, LRRC32, LRRC45, LRRC52, LRRC66, LRRC8A, LRRC8B, LRRN2, LSM8, LUZP1, LXN, LYSET, MAFF, MAFG, MAFK, MAGT1, MALL, MAN1B1, MANBA, MAP2K3, MAP3K1, MAP3K14, MAP3K2, MAP3K6, MAP3K8, MARCHF5, MARCKSL1, MASP2, MAT2A, MAU2, MBLAC2, MBOAT7, MBTD1, MCAM, MCF2L, MCTS1, MEAK7, MEDAG, MEOX1, MEOX2, METRNL, MIER3, MIF4GD, MKNK2, MKRN2, MKS1, MLKL, MMD, MMP19, MMP28, MMRN2, MNT, MOAP1, MOCS1, MORF4L2, MPP3, MPZL2, MRE11, MRI1, MRTFB, MSANTD4, MSN, MT1X, MTCH1, MTHFSD, MTMR4, MTRFR, MTSS1, MUS81, MXD1, MXD4, MYC, MYCT1, MYF6, MYH9, MYO10, MYO5C, MYOD1, NAB1, NAB2, NADK, NAP1L5, NAV3, NBL1, NBPF1, NBPF11, NBPF12, NCAPD2, NCOR2, NDE1, NDEL1, NDRG1, NECTIN2, NEDD4L, NET1, NEU1, NFAT5, NFATC1, NFIB, NFIL3, NFKB1, NFKBIA, NFKBIL1, NFKBIZ, NFXL1, NFYA, NHERF2, NINL, NKG7, NKRF, NLRP1, NME6, NOAZFP, NOCT, NOP58, NOS3, NOTCH1, NOTCH2NLC, NOXA1, NPC1, NPIPB12, NPIPB3, NPIPB5, NPR1, NPTX2, NR1D1, NR1D2, NR4A1, NR4A2, NR4A3, NRDE2, NRN1, NRP2, NUDC, NUDT4, NUFIP1, NUFIP2, OGG1, OLFML1, ORAI3, OSER1, OSGIN1, OTUD1, OTULIN, P2RY2, P4HA1, P4HA2, PALM, PAN2, PAN3, PARP16, PATZ1, PAX7, PBDC1, PCDH1, PCDH18, PCDH19, PCED1A, PCGF2, PCGF3, PCNT, PDE10A, PDE12, PDE1A, PDE2A, PDE4B, PDE4D, PDE7A, PDE8A, PDIK1L, PDK4, PDXK, PECAM1, PEDS1, PELI1, PER1, PER3, PEX13, PGAP3, PGBD1, PGLS, PGM2, PHACTR2, PHC2, PHLPP2, PICALM, PIDD1, PIGBOS1, PIGG, PIK3C2B, PIK3C3, PIK3IP1, PIK3R3, PIM1, PIM3, PIP4P1, PIP5K1C, PITPNA, PITPNC1, PITPNM2, PKD1L1, PKN3, PLA2R1, PLAGL2, PLAU, PLAUR, PLCB3, PLCL2, PLD2, PLEKHB2, PLEKHG1, PLEKHG2, PLEKHH3, PLK2, PLXNA2, PMP22, PMS2, PNP, POC5, PODXL, POFUT2, POLI, POLR2A, POPDC2, POR, POU2F1, PPARD, PPARGC1A, PPARGC1B, PPFIA4, PPIP5K2, PPM1D, PPM1H, PPP1R13B, PPP1R15A, PPP1R27, PPP1R3B, PPP2CA, PPP2R1B, PPP2R5A, PREX2, PRICKLE2, PRIMPOL, PRKACB, PRKAG2, PRKG1, PRMT2, PRMT2IP, PRMT9, PROB1, PRPF38A, PRPF40B, PRR12, PRR14, PRRG3, PTGER4, PTGES3, PTGIR, PTPN14, PTPRE, PURA, PWWP2B, PXDC1, PYCR1, PYGO1, PYGO2, QNG1, QRICH1, RAB11FIP1, RAB3D, RAB7A, RAD9A, RAI1, RAI2, RAMP3, RANBP2, RAPGEF2, RAPGEF5, RARA, RASGEF1B, RAVER1, RBAK, RBM12, RBM12B, RBM14, RBM15, RBM20, RBM33, RBM43, RBM48, RBPMS, RCC2, RCL1, RCOR1, RECQL5, REEP2, RELL1, RELT, RERE, RETREG1, RGS2, RHEB, RHOBTB2, RHOC, RHOJ, RIC1, RIMOC1, RIN3, RLF, RND3, RNF103, RNF114, RNF149, RNF34, RRAD, RRAGC, RRAS2, RRS1, RSBN1L, RSKR, RSRP1, RUSF1, RYBP, S100A8, S100A9, S100PBP, S1PR1, S1PR3, SALL2, SAMD13, SAR1A, SAT1, SCAF8, SCML1, SCNN1D, SDC3, SDC4, SDCBP, SEC16B, SEC24D, SEMA3F, SEMA3G, SEMA6D, SENP8, SEPHS2, SEPSECS, SERP1, SERPINA1, SERPINB8, SERPINB9, SERPINH1, SERTAD1, SERTAD3, SETD1A, SETDB1, SETDB2, SFI1, SGK1, SGPL1, SH2B3, SH3TC1, SH3TC2, SH3YL1, SHE, SIAH2, SIK1, SIK2, SIK3, SIMC1, SIPA1, SIPA1L3, SIRT1, SKI, SLAMF8, SLBP, SLC11A2, SLC12A2, SLC12A6, SLC13A3, SLC15A4, SLC16A6, SLC17A5, SLC19A2, SLC1A1, SLC20A1, SLC22A5, SLC25A32, SLC25A33, SLC27A1, SLC27A3, SLC2A3, SLC30A1, SLC35A5, SLC35D1, SLC37A1, SLC38A1, SLC38A4, SLC3A2, SLC45A4, SLC46A1, SLC5A3, SLC66A1, SLC66A2, SLC6A8, SLC71A2, SLC7A5, SLCO2A1, SLCO4A1, SLF2, SLFN11, SMAD3, SMAD6, SMAGP, SMARCAL1, SMARCD2, SMG1, SMIM14, SMIM3, SMPDL3A, SMURF2, SNN, SNRK, SOAT1, SOCS1, SOCS3, SOCS5, SOCS7, SOX17, SOX4, SOX9, SPART, SPEN, SPHK1, SPMIP1, SPNS2, SPOUT1, SPPL2B, SPRY2, SPRY4, SPSB1, SPTAN1, SPTSSA, SQSTM1, SRA1, SREK1IP1, SRGN, SRSF3, SRXN1, SS18L2, SSH3, ST3GAL1, ST3GAL5, ST6GAL1, ST6GALNAC3, STARD4, STARD9, STAT2, STC2, STIP1, STK10, STK36, STOM, STON2, STX11, STX12, STX3, STX6, STXBP1, STXBP6, SUSD6, SYNJ2, SYT11, SZT2, TAB1, TADA1, TAF4, TAF8, TANGO2, TAOK2, TASOR, TBC1D22B, TBC1D9, TBCD, TBCK, TBP, TBX3, TBX6, TBXA2R, TCAF1, TCEAL9, TCEANC, TCF4, TCIM, TDRD10, TEF, TEK, TENT4A, TENT4B, TENT5A, TES, TESK2, TGFB1, TGFB2, TGIF1, THBD, THBS1, THBS3, THRB, THSD1, TIA1, TIMM10B, TIMP3, TINAGL1, TIPE1, TIRAP, TK2, TLCD3A, TLE3, TLR4, TLR5, TM2D3, TM7SF3, TMC6, TMC7, TMCC1, TMED8, TMEM100, TMEM121B, TMEM131L, TMEM14A, TMEM164, TMEM184C, TMEM204, TMEM254, TMEM63B, TMOD2, TMT1B, TNFAIP1, TNFAIP3, TNFRSF12A, TNFRSF1B, TNFRSF4, TNFRSF8, TNRC6B, TNS1, TOB2, TOP1, TP53INP1, TP53INP2, TPM4, TRAF2, TRAF6, TRAM2, TRANK1, TRAPPC14, TRIB1, TRIL, TRIM13, TRIM2, TRIM26, TRIM39, TRIM56, TRIM63, TRIM65, TRIQK, TRMT5, TRPM7, TRPV2, TRUB1, TSC22D1, TSC22D2, TSPAN14, TTC31, TTLL4, TTYH3, TUBB6, TUBGCP3, TUBGCP6, TUG1, TXLNA, TXNDC11, TXNIP, TXNL4B, UAP1, UBA2, UBA7, UBAP2L, UBE2O, UBE2Q1, UBE2QL1, UBQLN1, UBR7, UCN, UGDH, ULK3, UNC13D, UNC5B, UNC93B1, USF3, USP2, USP28, USP36, USP40, USP51, USP54, USPL1, VAMP1, VASN, VASP, VCPIP1, VEGFA, VGLL2, VGLL4, VILL, VMAC, VPS18, VWA1, WARS1, WBP2, WDR20, WDR81, WHAMM, WNT9A, XIRP1, XYLT2, YES1, YWHAZ, ZBTB10, ZBTB14, ZBTB21, ZBTB37, ZBTB39, ZBTB41, ZBTB43, ZBTB46, ZBTB5, ZBTB8A, ZC3H12A, ZC3H6, ZCCHC2, ZCCHC8, ZDBF2, ZFAND2A, ZFAND5, ZFHX3, ZFHX4, ZFP14, ZFP2, ZFP3, ZFP36, ZFP36L1, ZFX, ZKSCAN3, ZKSCAN5, ZMIZ1, ZMYND8, ZNF10, ZNF148, ZNF175, ZNF189, ZNF20, ZNF207, ZNF250, ZNF251, ZNF266, ZNF273, ZNF30, ZNF331, ZNF333, ZNF33A, ZNF362, ZNF384, ZNF395, ZNF41, ZNF420, ZNF43, ZNF445, ZNF460, ZNF48, ZNF491, ZNF501, ZNF507, ZNF510, ZNF512B, ZNF516, ZNF517, ZNF518A, ZNF519, ZNF540, ZNF546, ZNF554, ZNF555, ZNF574, ZNF585B, ZNF586, ZNF595, ZNF596, ZNF609, ZNF616, ZNF618, ZNF619, ZNF626, ZNF658, ZNF696, ZNF708, ZNF740, ZNF750, ZNF75A, ZNF75D, ZNF774, ZNF775, ZNF782, ZNF791, ZNF823, ZNF862, ZNF92, ZSCAN9, ZSWIM5, ZSWIM6

Column: 41467_2025_66625_MOESM4_ESM.xlsx-Fig_1E_DEGs_SIE3h-Unnamed_1
Genes (1284): AAAS, AADAT, AAK1, ABCA7, ABCA9, ABCC10, ABHD2, ABHD4, ABI3, ABL1, ABLIM3, ABRA, ACER3, ACIN1, ACTN4, ACVR2A, ACVR2B, ACVRL1, ADAM15, ADAM8, ADAMTS1, ADAMTS12, ADAMTS9, ADM, ADNP2, ADRA2C, ADRB2, AFAP1, AFF1, AFF4, AGO1, AGO2, AHSA1, AIF1L, AKAP10, AKIRIN1, AKIRIN2, ALDH8A1, ALG11, ALG2, ALKBH4, ALPK3, ALPL, ALX3, AMD1, AMDHD2, AMOTL2, ANGPTL2, ANGPTL4, ANKFY1, ANKRA2, ANKRD1, ANKRD29, ANKRD34A, ANKRD37, ANKS6, ANO2, ANXA3, APBB2, APBB3, APH1B, APOBEC3G, APOL1, APOL4, APPL2, AQP3, ARF4, ARFGAP3, ARHGAP17, ARHGAP19, ARHGAP23, ARHGAP24, ARHGAP25, ARHGAP27, ARHGAP28, ARHGAP31, ARID2, ARID5B, ARMC7, ARPP19, ARRDC3, ARX, ASAH1, ASB5, ATAD2B, ATCAY, ATF3, ATF6B, ATF7IP, ATG4C, ATOH8, ATOSA, ATP1A1, ATP1B3, ATP6V1C1, ATXN7L1, AUTS2, AVIL, AVPI1, AVPR2, AXIN2, AZIN1, B3GNT5, B4GALT1, BACH1, BAG3, BAIAP2, BAZ1A, BBS4, BCAR1, BCAR3, BCL2L11, BCL3, BCORL1, BCR, BHLHE40, BICRA, BICRAL, BMF, BMP5, BMPR2, BOLL, BRAF, BRD3, BTN3A1, BTN3A2, C11orf96, C15orf40, C19orf12, C1QTNF3, C1QTNF9, C1orf198, C1orf35, C2CD4C, C2orf69, C5AR1, C6orf141, C8G, C9orf85, CACYBP, CAD, CALCRL, CALHM2, CALHM5, CAPN7, CAPS, CARF, CASKIN2, CASP8AP2, CAVIN1, CBARP, CCDC117, CCDC191, CCDC68, CCDC88C, CCDC9B, CCL2, CCN1, CCN2, CCNC, CCNL1, CCRL2, CCSAP, CD300LG, CD34, CD55, CD58, CD83, CD9, CDC23, CDC37L1, CDC42BPB, CDC42EP1, CDCA4, CDIP1, CDK12, CDK17, CDK19, CDK4, CDKN1A, CDR2, CDR2L, CDYL2, CEACAM1, CEBPD, CEMIP2, CEP41, CES3, CETN3, CHAC1, CHD1, CHD6, CHD7, CHKA, CHKB, CHMP1B, CHORDC1, CHST15, CHST3, CHSY1, CIART, CIC, CISH, CITED2, CLCN6, CLDN12, CLDND1, CLEC2D, CLTC, CMKLR1, CMTM3, CNN3, CNOT3, CNOT9, CNTRL, COA7, COPS7B, CORO1C, COX19, CPAMD8, CPEB4, CRACR2B, CREB1, CREM, CRISPLD2, CRK, CRY1, CSF1, CSRNP1, CSRNP2, CSRP1, CTBP2, CTDSP2, CX3CL1, CYB561, CYP2U1, CYTH1, DACH1, DBF4, DBN1, DCAF7, DCBLD1, DCP1B, DCP2, DDX24, DDX3Y, DDX5, DEDD2, DENND2C, DENND3, DGKD, DHX15, DHX58, DIXDC1, DLGAP4, DLL1, DLL4, DNAAF2, DNAJA1, DNAJA4, DNAJB1, DNAJB4, DNAJB6, DNAJC3, DNAJC5, DNAJC8, DNAL4, DNHD1, DOC2B, DOK7, DOLPP1, DORIP1, DOT1L, DTX1, DUSP14, DUSP16, DUSP2, DUSP5, DUSP7, DUSP8, DYRK1A, DYRK3, E2F3, EAF1, EBF1, ECE1, EDNRB, EEIG1, EEIG2, EFNB1, EFNB2, EFS, EGLN1, EGR1, EGR3, EHBP1, EHMT2, EIF2AK3, EIF4A3, EIF4E, EIF4G2, EIF5, ELF4, ELFN1, ELK3, ELL, ELL2, ELMOD2, ELOVL5, EML6, EMP1, ENAH, ENG, ENPEP, EPAS1, EPHB4, ERCC4, ERFE, ERMAP, ERMARD, ERRFI1, ESAM, ESR1, ESYT2, ETAA1, ETS1, ETS2, ETV1, EVA1C, EXD2, EZH2, FAF2, FAM107A, FAM110B, FAM111A, FAM117A, FAM124A, FAM131A, FAM13C, FAM193A, FAM193B, FAM43A, FAXDC2, FBXL14, FBXL19, FBXL20, FBXO34, FCGR3B, FCN3, FES, FGF2, FGFR1, FGR, FIGN, FJX1, FKBP4, FKBP5, FLCN, FLI1, FLNB, FLNC, FLT1, FMO2, FNBP1L, FNIP2, FOS, FOSB, FOSL2, FOXN2, FOXO1, FPR1, FRAT1, FRK, FRS3, FSTL3, FTL, FURIN, FZD4, FZD5, G3BP2, GAB1, GABARAPL1, GADD45A, GADD45B, GALNT15, GARRE1, GASK1B, GCH1, GDNF, GEM, GEN1, GFPT2, GHDC, GJD3, GLA, GLCCI1, GLIS2, GLT8D1, GLUL, GNA13, GNAI2, GNG11, GNPDA1, GNRH1, GOLGA1, GOLPH3, GOLPH3L, GPANK1, GPAT3, GPAT4, GPER1, GPHRB, GPR137C, GPR153, GPR179, GPR4, GPSM1, GRK5, GTPBP1, GZF1, H3-3B, H6PD, HAPLN3, HAS3, HAUS6, HBEGF, HDAC1, HDAC9, HEATR6, HECTD2, HECW2, HELZ2, HES4, HEY1, HEY2, HEYL, HIF3A, HIVEP1, HK2, HMCN1, HMGCLL1, HMGXB3, HMOX1, HNRNPU, HPCAL1, HPS6, HS3ST5, HSD17B7, HSP90AA1, HSP90AB1, HSPA12B, HSPA1A, HSPA1B, HSPA1L, HSPA4, HSPA4L, HSPA8, HSPB1, HSPD1, HSPE1, HSPH1, HYAL2, HYLS1, ICA1, ICAM1, ICOSLG, IDI1, IER2, IER3, IER5, IFITM2, IFITM3, IFRD1, IGIP, IGSF3, IL15RA, IL16, IL27RA, IL3RA, IL4R, IL6R, ING4, INHBE, INKA1, INPP5E, INSIG1, INTS6, IQCC, IRF1, IRF2BP2, IRF2BPL, IRS2, ISM1, ITFG2, ITGA5, ITGAX, ITPKB, ITPR3, ITPRIP, JAG1, JAG2, JCAD, JMJD1C, JMJD6, JMY, JOSD1, JUNB, KATNAL2, KBTBD8, KCNA5, KCNIP2, KCNJ11, KCNQ4, KCTD15, KCTD18, KDM2A, KDM4A, KDM8, KIAA1191, KIF13B, KIF17, KIT, KLF10, KLF11, KLF3, KLF4, KLF5, KLF6, KLF8, KLHDC1, KLHL15, KLHL21, KLHL24, KLHL25, KLHL3, KLHL40, KMT5C, KPNA2, KPNA6, KRABD3, KRCC1, KY, LAMA3, LAMA5, LAMP1, LARP1, LARP4, LAS1L, LATS2, LBX1, LCN10, LDLR, LEMD2, LHX6, LIMS1, LIMS2, LIPT2, LITAF, LLGL2, LNX1, LOC102724428, LOC728392, LONRF3, LOXL2, LPCAT4, LRIG2, LRRC17, LRRC32, LRRC45, LRRC52, LRRC66, LRRC8A, LRRC8B, LRRN2, LSM8, LUZP1, LXN, LYSET, MAFF, MAFG, MAFK, MAGT1, MALL, MAN1B1, MANBA, MAP2K3, MAP3K1, MAP3K14, MAP3K2, MAP3K6, MAP3K8, MARCHF5, MARCKSL1, MASP2, MAT2A, MAU2, MBLAC2, MBOAT7, MBTD1, MCAM, MCF2L, MCTS1, MEAK7, MEDAG, MEOX1, MEOX2, METRNL, MIER3, MIF4GD, MKNK2, MKRN2, MKS1, MLKL, MMD, MMP19, MMP28, MMRN2, MNT, MOAP1, MOCS1, MORF4L2, MPP3, MPZL2, MRE11, MRI1, MRTFB, MSANTD4, MSN, MT1X, MTCH1, MTHFSD, MTMR4, MTRFR, MTSS1, MUS81, MXD1, MXD4, MYC, MYCT1, MYF6, MYH9, MYO10, MYO5C, MYOD1, NAB1, NAB2, NADK, NAP1L5, NAV3, NBPF1, NBPF11, NBPF12, NCAPD2, NCOR2, NDE1, NDEL1, NDRG1, NECTIN2, NEDD4L, NET1, NEU1, NFAT5, NFATC1, NFIB, NFIL3, NFKB1, NFKBIA, NFKBIL1, NFKBIZ, NFXL1, NFYA, NHERF2, NINL, NKG7, NKRF, NLRP1, NME6, NOAZFP, NOCT, NOP58, NOS3, NOTCH1, NOTCH2NLC, NOXA1, NPC1, NPIPB12, NPIPB5, NPR1, NPTX2, NR1D1, NR1D2, NR4A1, NR4A2, NR4A3, NRDE2, NRN1, NRP2, NUDC, NUDT4, NUFIP1, NUFIP2, OGG1, OLFML1, ORAI3, OSER1, OSGIN1, OTUD1, OTULIN, P2RY2, P4HA1, P4HA2, PALM, PAN2, PAN3, PARP16, PATZ1, PAX7, PBDC1, PCDH1, PCDH18, PCDH19, PCED1A, PCGF2, PCGF3, PCNT, PDE10A, PDE12, PDE1A, PDE2A, PDE4B, PDE4D, PDE7A, PDE8A, PDIK1L, PDK4, PDXK, PECAM1, PEDS1, PELI1, PER1, PER3, PEX13, PGAP3, PGBD1, PGLS, PGM2, PHACTR2, PHC2, PHLPP2, PICALM, PIDD1, PIGBOS1, PIGG, PIK3C2B, PIK3C3, PIK3IP1, PIK3R3, PIM1, PIM3, PIP4P1, PIP5K1C, PITPNA, PITPNC1, PITPNM2, PKD1L1, PKN3, PLA2R1, PLAGL2, PLAU, PLAUR, PLCB3, PLCL2, PLD2, PLEKHB2, PLEKHG1, PLEKHG2, PLEKHH3, PLK2, PLXNA2, PMP22, PMS2, PNP, POC5, PODXL, POFUT2, POLI, POLR2A, POPDC2, POR, POU2F1, PPARD, PPARGC1A, PPARGC1B, PPFIA4, PPIP5K2, PPM1D, PPM1H, PPP1R13B, PPP1R15A, PPP1R27, PPP1R3B, PPP2CA, PPP2R1B, PPP2R5A, PREX2, PRICKLE2, PRIMPOL, PRKACB, PRKAG2, PRKG1, PRMT2, PRMT2IP, PRMT9, PROB1, PRPF38A, PRPF40B, PRR12, PRR14, PRRG3, PTGER4, PTGES3, PTGIR, PTPN14, PTPRE, PURA, PWWP2B, PXDC1, PYCR1, PYGO1, PYGO2, QNG1, QRICH1, RAB11FIP1, RAB3D, RAB7A, RAD9A, RAI1, RAI2, RAMP3, RANBP2, RAPGEF2, RAPGEF5, RARA, RASGEF1B, RAVER1, RBAK, RBM12, RBM12B, RBM14, RBM15, RBM20, RBM33, RBM43, RBM48, RBPMS, RCC2, RCL1, RCOR1, RECQL5, REEP2, RELL1, RELT, RERE, RETREG1, RGS2, RHEB, RHOBTB2, RHOC, RHOJ, RIC1, RIMOC1, RIN3, RLF, RND3, RNF103, RNF114, RNF149, RNF34, RRAD, RRAGC, RRAS2, RRS1, RSBN1L, RSKR, RSRP1, RUSF1, RYBP, S100A8, S100A9, S100PBP, S1PR1, S1PR3, SALL2, SAMD13, SAR1A, SAT1, SCAF8, SCML1, SCNN1D, SDC3, SDC4, SDCBP, SEC16B, SEC24D, SEMA3F, SEMA3G, SEMA6D, SENP8, SEPHS2, SEPSECS, SERP1, SERPINA1, SERPINB8, SERPINB9, SERPINH1, SERTAD1, SERTAD3, SETD1A, SETDB1, SETDB2, SFI1, SGK1, SGPL1, SH2B3, SH3TC1, SH3TC2, SH3YL1, SHE, SIAH2, SIK1, SIK2, SIK3, SIMC1, SIPA1, SIPA1L3, SIRT1, SKI, SLAMF8, SLBP, SLC11A2, SLC12A2, SLC12A6, SLC13A3, SLC15A4, SLC16A6, SLC17A5, SLC19A2, SLC1A1, SLC20A1, SLC22A5, SLC25A32, SLC25A33, SLC27A1, SLC27A3, SLC2A3, SLC30A1, SLC35A5, SLC35D1, SLC37A1, SLC38A1, SLC38A4, SLC3A2, SLC45A4, SLC46A1, SLC5A3, SLC66A1, SLC66A2, SLC6A8, SLC71A2, SLC7A5, SLCO2A1, SLCO4A1, SLF2, SLFN11, SMAD3, SMAD6, SMAGP, SMARCAL1, SMARCD2, SMG1, SMIM14, SMIM3, SMPDL3A, SMURF2, SNN, SNRK, SOAT1, SOCS1, SOCS3, SOCS5, SOCS7, SOX17, SOX4, SOX9, SPART, SPEN, SPHK1, SPMIP1, SPNS2, SPOUT1, SPPL2B, SPRY2, SPRY4, SPSB1, SPTAN1, SPTSSA, SQSTM1, SRA1, SREK1IP1, SRGN, SRSF3, SRXN1, SS18L2, SSH3, ST3GAL1, ST3GAL5, ST6GAL1, ST6GALNAC3, STARD4, STARD9, STAT2, STC2, STIP1, STK10, STK36, STOM, STON2, STX11, STX12, STX3, STX6, STXBP1, STXBP6, SUSD6, SYNJ2, SYT11, SZT2, TAB1, TADA1, TAF4, TAF8, TANGO2, TAOK2, TASOR, TBC1D22B, TBC1D9, TBCD, TBCK, TBP, TBX3, TBX6, TBXA2R, TCAF1, TCEAL9, TCEANC, TCF4, TCIM, TDRD10, TEF, TEK, TENT4A, TENT4B, TENT5A, TES, TESK2, TGFB1, TGFB2, TGIF1, THBD, THBS1, THBS3, THRB, THSD1, TIA1, TIMM10B, TIMP3, TINAGL1, TIPE1, TIRAP, TK2, TLCD3A, TLE3, TLR4, TLR5, TM2D3, TM7SF3, TMC6, TMC7, TMCC1, TMED8, TMEM100, TMEM121B, TMEM131L, TMEM14A, TMEM164, TMEM184C, TMEM204, TMEM254, TMEM63B, TMOD2, TMT1B, TNFAIP1, TNFAIP3, TNFRSF12A, TNFRSF1B, TNFRSF4, TNFRSF8, TNRC6B, TNS1, TOB2, TOP1, TP53INP1, TP53INP2, TPM4, TRAF2, TRAF6, TRAM2, TRANK1, TRAPPC14, TRIB1, TRIL, TRIM13, TRIM2, TRIM26, TRIM39, TRIM56, TRIM63, TRIM65, TRIQK, TRMT5, TRPM7, TRPV2, TRUB1, TSC22D1, TSC22D2, TSPAN14, TTC31, TTLL4, TTYH3, TUBB6, TUBGCP3, TUBGCP6, TUG1, TXLNA, TXNDC11, TXNIP, TXNL4B, UAP1, UBA2, UBA7, UBAP2L, UBE2O, UBE2Q1, UBE2QL1, UBQLN1, UBR7, UCN, UGDH, ULK3, UNC13D, UNC5B, UNC93B1, USF3, USP2, USP28, USP36, USP40, USP51, USP54, USP9Y, USPL1, VAMP1, VASN, VASP, VCPIP1, VEGFA, VGLL2, VGLL4, VILL, VMAC, VPS18, VWA1, WARS1, WBP2, WDR20, WDR81, WHAMM, WNT9A, XIRP1, XYLT2, YES1, YWHAZ, ZBTB10, ZBTB14, ZBTB21, ZBTB37, ZBTB39, ZBTB41, ZBTB43, ZBTB46, ZBTB5, ZBTB8A, ZC3H12A, ZC3H6, ZCCHC2, ZCCHC8, ZDBF2, ZFAND2A, ZFAND5, ZFHX3, ZFHX4, ZFP14, ZFP2, ZFP3, ZFP36, ZFP36L1, ZFX, ZKSCAN3, ZKSCAN5, ZMIZ1, ZMYND8, ZNF10, ZNF148, ZNF175, ZNF189, ZNF20, ZNF207, ZNF250, ZNF251, ZNF266, ZNF273, ZNF30, ZNF331, ZNF333, ZNF33A, ZNF362, ZNF384, ZNF395, ZNF41, ZNF420, ZNF43, ZNF445, ZNF460, ZNF48, ZNF491, ZNF501, ZNF507, ZNF510, ZNF512B, ZNF516, ZNF517, ZNF518A, ZNF519, ZNF540, ZNF546, ZNF554, ZNF555, ZNF574, ZNF585B, ZNF586, ZNF595, ZNF596, ZNF609, ZNF616, ZNF618, ZNF619, ZNF626, ZNF658, ZNF696, ZNF708, ZNF740, ZNF750, ZNF75A, ZNF75D, ZNF774, ZNF775, ZNF782, ZNF791, ZNF823, ZNF862, ZNF92, ZSCAN9, ZSWIM5, ZSWIM6

Column: 41467_2025_66625_MOESM4_ESM.xlsx-Fig_2A-Supplementary_data_for_Figure_2_Genes_differentially_regulated_between_MICE_and_SIE_at_3h_negative_values_show_increased_expression_in_SIE_group
Genes (194): ACHE, ACIN1, ADAMTS9, ADORA2A, AFAP1L1, AKAP12, AKIRIN2, AP4B1, APOL6, ARMCX4, ARRDC2, ARSK, ATCAY, AUTS2, BAG3, BAIAP2, BCAS2, BCL9, CBARP, CCDC88C, CD34, CDC50B, CEBPD, CENPX, CHRAC1, CIRBP, CLEC14A, CMKLR1, CNN2, CREB5, CREBRF, CREM, CTH, CYREN, DDIT3, DEDD2, DEPP1, DNAJA4, DNAJB1, DNAJB4, DPH5, DUSP10, DUSP2, DVL2, EBF3, EEIG1, ELK3, ENPP1, ENTREP1, EXOG, EXT1, FAM117B, FAM124A, FBXL14, FBXO42, FGD5, FGFR1, FKBP4, FLNB, FRAT2, FZD5, GADD45G, GCLC, GEM, GNA14, GOLGA7, HEYL, HID1, HOXA11, HSP90AA1, HSPA1A, HSPA1B, HSPA4, HSPA4L, HSPBAP1, HSPD1, IP6K1, IQCC, IRF2, ITGB4, ITM2C, ITPKB, JADE1, KDR, KHDC4, KLHL11, KLHL17, KRCC1, LAMP1, LCP2, LFNG, LRRC32, LSR, MAP10, MAP2K3, MAP3K1, MAP4K2, MCF2L, MED26, MGMT, MIDEAS, MPLKIP, MYL12A, NAB2, NFKBIL1, NKRF, NR4A1, NR4A3, NYNRIN, PALM, PARP16, PCF11, PDE9A, PDGFRB, PEAR1, PER1, PFKFB3, PIK3C2B, PIK3IP1, PLEKHF2, PLEKHG1, PLLP, PLXND1, PPFIA4, PPP1R3C, PPP1R3E, PRICKLE2, PRKG1, PTCH2, RAPGEF3, RCAN3, RCL1, REM1, RFX7, RNF44, RSBN1L, RSKR, SEMA7A, SETD2, SF3A3, SFXN5, SLC16A12, SLC25A22, SLC4A2, SLC71A2, SLC7A8, SLC8B1, SNRK, SOX9, SPSB2, SREBF1, STX3, SURF6, TAB1, TBC1D20, TBCK, TBX3, TET3, TMEM140, TMEM184C, TNFRSF12A, TNFSF10, TNRC18, TRMT10A, TSEN54, TUBGCP3, UBR7, ULK3, UMPS, UNC5B, USHBP1, USPL1, VASN, VAT1, WASF2, WBP1L, YJEFN3, ZBED8L, ZBTB38, ZBTB43, ZEB2, ZFAND2A, ZFP2, ZFP3, ZIC4, ZNF10, ZNF169, ZNF263, ZNF280C, ZNF514, ZNF550, ZNF774, ZNF844, ZNF862

Column: 41467_2025_66625_MOESM4_ESM.xlsx-Fig_2A-Unnamed_1
Genes (193): ACHE, ACIN1, ADAMTS9, ADORA2A, AFAP1L1, AKAP12, AKIRIN2, AP4B1, APOL6, ARMCX4, ARRDC2, ARSK, ATCAY, AUTS2, BAG3, BAIAP2, BCAS2, BCL9, CBARP, CCDC88C, CD34, CDC50B, CEBPD, CENPX, CHRAC1, CIRBP, CLEC14A, CMKLR1, CNN2, CREB5, CREBRF, CREM, CTH, CYREN, DDIT3, DEDD2, DEPP1, DNAJA4, DNAJB1, DNAJB4, DPH5, DUSP10, DUSP2, DVL2, EBF3, EEIG1, ELK3, ENPP1, ENTREP1, EXOG, EXT1, FAM117B, FAM124A, FBXL14, FBXO42, FGD5, FGFR1, FKBP4, FLNB, FRAT2, FZD5, GADD45G, GCLC, GEM, GNA14, GOLGA7, HEYL, HID1, HOXA11, HSP90AA1, HSPA1A, HSPA1B, HSPA4, HSPA4L, HSPBAP1, HSPD1, IP6K1, IQCC, IRF2, ITGB4, ITM2C, ITPKB, JADE1, KDR, KHDC4, KLHL11, KLHL17, KRCC1, LAMP1, LCP2, LFNG, LRRC32, LSR, MAP10, MAP2K3, MAP3K1, MAP4K2, MCF2L, MED26, MGMT, MPLKIP, MYL12A, NAB2, NFKBIL1, NKRF, NR4A1, NR4A3, NYNRIN, PALM, PARP16, PCF11, PDE9A, PDGFRB, PEAR1, PER1, PFKFB3, PIK3C2B, PIK3IP1, PLEKHF2, PLEKHG1, PLLP, PLXND1, PPFIA4, PPP1R3C, PPP1R3E, PRICKLE2, PRKG1, PTCH2, RAPGEF3, RCAN3, RCL1, REM1, RFX7, RNF44, RSBN1L, RSKR, SEMA7A, SETD2, SF3A3, SFXN5, SLC16A12, SLC25A22, SLC4A2, SLC71A2, SLC7A8, SLC8B1, SNRK, SOX9, SPSB2, SREBF1, STX3, SURF6, TAB1, TBC1D20, TBCK, TBX3, TET3, TMEM140, TMEM184C, TNFRSF12A, TNFSF10, TNRC18, TRMT10A, TSEN54, TUBGCP3, UBR7, ULK3, UMPS, UNC5B, USHBP1, USPL1, VASN, VAT1, WASF2, WBP1L, YJEFN3, ZBED8L, ZBTB38, ZBTB43, ZEB2, ZFAND2A, ZFP2, ZFP3, ZIC4, ZNF10, ZNF169, ZNF263, ZNF280C, ZNF514, ZNF550, ZNF774, ZNF844, ZNF862

Column: 41467_2025_66625_MOESM4_ESM.xlsx-Fig_2_supplemental_24h-Unnamed_1
Genes (15): ACHE, ANXA6, ATG4A, BPGM, CAMK2A, COPS4, CYP2E1, GLOD4, HSP90AA1, ITFG1, MGMT, NMRK2, NUDCD3, PTGES3L, TMEM192
